Paper: PMC12643312
Source: Rummagene, which extracts columns of genes from supplementary tables. Genes are given as human symbols even where the study used another organism, and not in the table's order.

Column: ppat.1013706.s017.xlsx-Sheet1-Unnamed_8
Genes (112): ACP2, ACP5, ACP7, ADAMTSL1, AGA, ASTL, BCHE, CA4, CA7, CALR, CASQ1, CAT, CCDC134, CD109, CDNF, CERCAM, CES4A, CES5A, CHID1, CLEC4E, COL12A1, CPB2, CPE, CRISP2, CTSA, CTSB, CTSE, CTSF, CTSO, DNAJC10, ECE2, EDEM1, EDEM2, EDEM3, EFNB2, ENPEP, ENPP6, ERO1B, ERP44, FABP2, FBLN2, FCER2, FGF9, FKBP9, FUCA1, FURIN, GANC, GBA1, GDF10, GLB1L, GLIPR2, GPX3, GRN, GUCA1C, HEXB, HYOU1, LAMB1, LAMC3, LBP, LGALS4, LSAMP, LY75, MAN2B1, MCFD2, MESD, MXRA5, NAAA, NAPSA, NAT10, NID1, NTN1, P4HA2, P4HB, PAOX, PAPLN, PDIA3, PDIA4, PDIA6, PEBP1, PGA5, PI15, PI16, PIGK, PLA2G15, PLA2G1B, PLBD2, PLOD1, PRADC1, PRCP, PRKCSH, PXDN, QPCT, RCN2, SBSPON, SCG5, SDF2, SFRP5, SLIT2, SMPDL3B, SOD1, SPARC, SPON1, TFPI2, TIMP2, TIMP3, TINAGL1, TMEM39A, TREH, TXNDC12, TYRP1, UGGT1, UGT2A1
